Paper: PMC4873435
Gene lists read by software from the paper's tables and supplementary files (Rummagene). Names were converted to human gene symbols, whatever the organism studied; row order is not kept.

Column: v1.xml-Table_1-Gene_name
Genes (17): B3GALT5 BACE2 BRWD1 DSCAM ERG ETS2 FAM3B GET1 HMGN1 IGSF5 LCA5L MX1 MX2 PCP4 PSMG1 SH3BGR TMPRSS2
